Source: Rummagene, which extracts columns of genes from supplementary tables. Genes are given as human symbols even where the study used another organism, and not in the table's order.

Genes (18): APOBEC3H CRY1 DENND1B DTHD1 FBXO48 FOXK1 FSBP FURIN HNRNPUL1 HPSE IL18RAP ITPR1 MRPS27 PIBF1 PTCD2 RAD54B STAT3 USP20
Column: 13148_2022_1399_MOESM7_ESM.xlsx-cm_vs_em_overlap_gene-Gene_Name
Caption: change of methylation direction was not consistent between CD4 and CD8 lineage (Additional file **7**)  Additional file 7: Supplementary Table 6

Genes (528): AAK1 ABCC4 ACOXL ACTA2 ACTN4 ADK AGPAT3 AGPAT4 AGPAT5 AHI1 AHNAK AKAP13 AMACR AMFR ANGPT2 ANK3 ANKRD11 ANKRD28 ANKRD44 ANKRD61 ANXA2 AOPEP APOBEC3H ARHGAP10 ARHGAP18 ARHGAP26 ARHGEF3 ARHGEF7 ARID1A ARID1B ARL6IP5 ARMC2 ARNT ARSB ASAP1 ASPH ASXL2 ATF3 ATG10 ATG5 ATP6V1D ATP8B4 ATP9A ATP9B ATPAF2 ATXN1 ATXN2 ATXN7 AURKB AZI2 B4GALT5 BABAM2 BCL2 BCL6 BCL7A BIN1 BIRC2 BMAL2 BRD1 BTD C1orf162 C2CD5 CAB39 CACNB4 CADM1 CASS4 CBL CBLB CCDC102B CCDC15 CCDC6 CCDC70 CCDC80 CCN4 CCNH CCNJL CCR5 CD72 CD96 CDCA7 CDIP1 CDKAL1 CEMIP2 CFAP20DC CHLSN CHMP7 CHN2 CHST11 CHSY1 CLASP1 CLCN3 CMC1 CMIP CPD CPNE6 CRACR2A CRADD CRCP CREM CRTAM CRY1 CSF2 CSGALNACT2 CSNK1A1 CSNK1G1 CTNNA1 CUTA CXCR6 CYFIP2 CYRIB CYTH4 D2HGDH DAAM1 DAPP1 DCP1B DDA1 DDX10 DENND1B DENND2D DGKA DIP2A DIP2B DISC1 DNAH10 DOCK10 DOCK2 DOT1L DSE DST DTHD1 DUSP16 DUSP5 DYM DYNLT1 EEF1E1 EEIG1 EEPD1 EFHD2 EIF2AK1 EIF2AK3 ELMO1 EML4 ENTHD1 ENTPD1 EPB41 ERICH5 ERN1 ESF1 ETFB EVI5 EXOC1 EXOC4 FAM53B FASLG FBXL13 FBXO48 FBXW7 FBXW8 FHAD1 FHIP2A FHIT FLI1 FLNB FNBP1 FNDC3B FOSL2 FOXK1 FOXO1 FOXO3 FOXP1 FRMD4A FRYL FSBP FURIN FYCO1 GALC GDF10 GEMIN7 GET1 GGACT GIMAP1-GIMAP5 GIMAP5 GLDC GNA13 GNPTAB GPAT3 GPCPD1 GPHN GPR87 GRAMD1B GRAMD2B GRK5 GSAP GXYLT1 GZMH HABP4 HAVCR2 HDAC4 HDDC2 HEG1 HEMK1 HIPK2 HIVEP2 HIVEP3 HNRNPUL1 HOPX HPSE HSPH1 IFNG IFT54 IGF2R IKZF3 IL15RA IL18RAP IL21 IL23R IL26 IL31RA IL36R IL6R IL6ST ILRUN IMMP2L INPP4A INSIG2 INTS14 IPO11 ITGA4 ITGAD ITGAE ITK ITPKB ITPR1 ITPR2 JAK1 JOSD1 KIF13B KLRG1 KMT2C LAG3 LARS2 LDLRAP1 LEF1 LGMN LIN54 LONP2 LPP LRRC17 LRRFIP1 LTBP1 LYAR LYST MAF MAML2 MAN1C1 MAP2K4 MAP3K20 MAP3K4 MAP3K7CL MAP4 MAPK1 MAPKAP1 MAST4 MB21D2 MBNL2 MBOAT1 MCC MCPH1 MED11 MED12L MED13L MED26 MESD METAP1 METRNL METTL5 MFHAS1 MGAT5 MICAL2 MKNK1 MMP24 MOSMO MREG MRPS27 MSH3 MTHFD1 MTMR12 MTMR2 MTREX MYO1D MYO9B MYOF MYT1L MZB1 N4BP1 NAA50 NAGLU NBAS NBN NCKAP1 NCOA2 NEB NEDD4 NEDD9 NFATC2 NFE2L3 NFIB NFKBIA NIBAN1 NLRC5 NME7 NOP58 NR3C1 NSL1 NSMCE1 NTRK1 NUTF2 OSBPL3 OXNAD1 OXR1 PARD3B PDE4B PDE4D PDE8B PDE9A PFDN1 PFKP PGD PHIP PHLDB2 PI4KB PIBF1 PIK3IP1 PIK3R6 PITPNC1 PKN1 PLCL2 PLCXD2 PLEC PLEKHA5 PLLP PLXNC1 PMF1 PMF1-BGLAP POC1B POLR1A PPARG PPHLN1 PPP3CA PREX1 PRKACB PRKCQ PRORP PRR5L PSAP PSMC1 PTAFR PTCD2 PTK2 PTK2B PTPN1 PTPN22 PTPN4 PTPRN2 PUM1 PYHIN1 QKI QSOX1 QTMAN R3HDM1 RAB11FIP1 RAB27A RAB3C RAB7A RAB8B RABGAP1L RAD52 RAD54B RALGPS1 RASA2 RBKS RBL2 RBM28 RBMS1 RBPJ REPS1 RERE RGL1 RIN3 RMDN3 RNASET2 RNF10 RNF141 RNF157 RNF19B RNF216 ROCK2 RORA RORC RSPRY1 RUNX1 RUNX2 S100A10 S100A2 SAMD3 SAMSN1 SCAF11 SCHIP1 SDK1 SECISBP2L SELL SERINC5 SGCG SGK1 SGPL1 SH2D2A SH3BP5 SH3GLB1 SIPA1L1 SLA SLC11A2 SLC13A3 SLC14A2 SLC1A1 SLC24A1 SLC25A25 SLC25A26 SLC25A33 SLC27A2 SLC35D4 SLC6A6 SLC7A6 SLC9A9 SLC9C2 SLC9D1 SLCO3A1 SMAD3 SMG6 SMYD1 SND1 SNTB1 SPATS2L SPIDR SPRED2 SRPK2 SRSF4 SSBP3 ST6GAL1 ST7 ST8SIA1 STAM STAT3 STAT4 STK24 STK3 STK4 STOM STRN STXBP4 SUPT3H SYNGAP1 TANC1 TANC2 TAOK3 TARBP1 TARS3 TBC1D22B TBC1D23 TBC1D31 TBC1D4 TBKBP1 TBX21 TCF12 TCF7 TENM3 TG THUMPD2 TIAM1 TIPARP TLE3 TLK1 TMCC3 TMEM131 TMEM39A TNFAIP8 TNFRSF1B TNKS2 TPST2 TRERF1 TRIP13 TRMT6 TRPM7 TRPM8 TRPS1 TSFM TTC8 TTI1 TUT7 UBAC2 UBE2QL1 UEVLD ULK4 UPP1 USP20 USP6NL VAV3 VCF1 VCL VIT VPS13C VPS41 VRK2 VWA8 WDR27 WHRN WNT9A WWP1 XYLT1 YARS1 YTHDC2 ZBED2 ZBTB16 ZBTB20 ZBTB38 ZDHHC14 ZEB2 ZNF365 ZNF831
Column: 13148_2022_1399_MOESM6_ESM.xlsx-CD4cm_vs_em_gene-Gene_ID
Caption: The top 1000 DMCs with their respective genes can be found in Additional file **6**  Additional file 6: Supplementary Table 5

Genes (519): ABCA1 ABCB1 ABCF1 ABLIM1 ABLIM2 ABRACL ABTB3 ACAT1 ACSS1 ADAM22 ADAMTS17 ADD3 ADGRG1 ADIPOR2 ADK AGO2 AGPAT3 ALPK3 ANGPTL6 ANK1 ANKRD12 ANKRD55 ANKS1B ANXA2 APOBEC3H APP ARHGAP15 ARHGAP26 ARHGAP32 ARHGEF28 ARID1B ARID5B ARSJ ASAP1 ASCC1 ASIC2 ATF6 ATP2B4 ATP8A1 ATP8B1 ATXN1 ATXN7L1 AUTS2 B3GALT2 B4GALT5 BAALC BACH2 BCAT1 BCL11B BCL2 BCL2L10 BCL6B BICC1 BORCS5 C10orf53 C1QTNF7 C7orf33 CASS4 CBL CCBE1 CCDC18 CCDC88C CCL20 CCR2 CD200R1 CD248 CD300LB CD84 CDC14A CDC42BPB CDC73 CDH18 CDH24 CDKN1B CENPP CEP112 CEP20 CEP290 CEP350 CGGBP1 CHD7 CHI3L2 CHMP7 CHRM3 CHSY1 CIITA CKAP4 CLDN24 CLIC5 CMKLR1 CMTM8 CNMD COA1 COL16A1 COL5A2 CRACDL CREG2 CRMP1 CRY1 CSGALNACT1 CTC1 CX3CR1 CXCR6 CYB561 CYFIP1 CYP46A1 CYTH1 DDHD1 DENND1B DENND3 DENND5B DGKA DHX32 DIP2A DIP2C DIPK2A DISC1 DLST DNAJC1 DNMT3A DOCK5 DOCK9 DPF3 DPP4 DPP8 DSC3 DTHD1 DUSP16 ECHDC1 EDARADD EFNA5 EGFLAM EIF4E3 ELK3 ELMO1 EMP1 ENC1 EOGT EOMES EPC1 EPS15 ERC1 ERMP1 ETS1 ETV6 EXOSC9 F11R F12 F2R FABP5 FAF1 FAM167A FAM168A FAM81A FBXO48 FCRL3 FCRL6 FERMT2 FGF1 FGGY FGR FILIP1 FKBP5 FOXK1 FOXN3 FOXP1 FSBP FURIN FYCO1 G3BP2 GAL3ST3 GALNT2 GALNTL6 GAS7 GATA3 GCDH GFOD1 GIGYF2 GLI1 GMDS GNAQ GNPTAB GPR137B GPR19 GRAP2 GRIA2 GRIK1 GRIK4 GZMK H1-4 HECW2 HEG1 HERPUD1 HFE HIPK1 HIPK2 HK2 HLA-DPA1 HLA-DPB1 HLF HM13 HNRNPL HNRNPLL HNRNPUL1 HOMER2 HPCAL1 HPCAL4 HPSE HRH2 HSD17B12 HSPA1B HSPBP1 HTT HVCN1 IKZF3 IL17A IL18RAP IL7R IQSEC1 ISY1-RAB43 ITCH ITGA11 ITGA2 ITGB2 ITGB3 ITPR1 JAK1 JARID2 JAZF1 KAT2B KCNH7 KCNJ13 KCNMA1 KCNQ1 KDM2B KIAA0040 KIF18B KLHL14 KLHL3 KLRG1 KRT71 LAMA4 LAMC1 LASP1 LDLRAD4 LEF1 LEPR LGR6 LIMS1 LPCAT1 LRIG1 LRP6 LRRC47 LRRC4C LRRCC1 LSR LTB LUC7L2 LYST MACF1 MACROD2 MAD1L1 MAEA MAML2 MAML3 MAP2K5 MAP4K5 MARF1 MBNL2 MBTD1 MCC MCM3 MCOLN2 ME1 MED15 MEIOB METTL9 MGMT MINDY3 MIPEP MKLN1 MLLT3 MORC3 MRPL15 MRPS27 MSC MTSS1 MYO3B MYOZ2 NAA50 NAIF1 NBEA NCK1 NCOA2 NDE1 NEIL3 NEK7 NET1 NFATC2 NIN NLRC5 NMNAT3 NOSIP NRDC NRXN1 NRXN2 NSMCE2 NTNG1 NUBP1 NUMB ODC1 OPTN OSR2 OXNAD1 P4HA1 PALMD PAOX PARD3B PATL2 PBX4 PCSK5 PDE4B PDE4D PDE7A PDGFD PDLIM5 PGLYRP2 PHACTR2 PHF21B PHF24 PHYHIPL PIBF1 PICALM PIK3AP1 PIK3CG PITPNC1 PLCB1 PLCL1 PLEK PLEKHA2 PLEKHG1 PLEKHO2 PMVK PPFIBP1 PPP2R5E PRF1 PRKCQ PSMD1 PTCD2 PTCHD4 PTDSS2 PTEN PTPN12 PTPRA PTPRO PTTG1 QTMAN R3HCC1L RAB34 RAB43 RABGAP1L RABGGTB RAD54B RALGAPA2 RANBP17 RAPGEF6 RARG RBFOX2 RBM26 RBM5 RCAN2 RCBTB1 REPS1 RERE RETREG1 RFFL RFTN1 RFX3 RGS22 RHEB RIC1 RIMKLA RIN3 RING1 RNF144A RORA RORC RPA1 RPS6KA5 RPTOR RRBP1 RSPH6A RTP5 RUNDC3B RUNX1 RUNX3 SAE1 SALL4 SAMD3 SATB1 SCAMP4 SCIMP SCML4 SCRN1 SCYL3 SEMA3A SEPTIN9 SERINC5 SERPINE3 SESN1 SGMS1 SH3RF3 SH3TC1 SINHCAF SLAMF1 SLC12A8 SLC15A4 SLC25A26 SLC2A1 SLC38A4 SLC41A3 SLC7A6 SLC8B1 SLC9A9 SLC9C2 SLFN5 SLITRK3 SNX18 SNX9 SORL1 SOX5 SPOCK2 SPON1 SRFBP1 SRGAP3 STAMBP STAMBPL1 STAP1 STAT3 STAT4 STK17B STK24 STN1 STT3A STX11 STX18 SUN1 SYCE2 SYMPK SYNE1 SYNJ2 TANC1 TANC2 TBC1D31 TBXAS1 TEX14 TGFB2 TGFBI TGFBR3 TIGIT TIMD4 TIPE3 TK2 TLR2 TMC1 TMEM123 TMEM63A TMEM9 TMPRSS11E TNFRSF9 TNFSF8 TNIP3 TOX TRAF2 TRAF3IP2 TRAT1 TRIB2 TRIM26 TRPS1 TSHR TSPAN2 TSPAN3 TTC38 TTC39C TUSC1 TXK UGP2 UPF1 USP20 USP24 USP34 UTRN VDR VPS13B VPS45 VSIR WDR53 WDR82 WEE1 WWOX XKR6 XPO7 XXYLT1 YPEL2 ZBTB16 ZBTB20 ZBTB34 ZBTB38 ZC3H12D ZEB1 ZEB2 ZFAT ZFP28 ZFYVE28 ZIC1 ZNF148 ZNF471 ZNF684 ZSCAN1
Column: 13148_2022_1399_MOESM6_ESM.xlsx-CD8cm_vs_em_gene-Gene_ID
Caption: The top 1000 DMCs with their respective genes can be found in Additional file **6**  Additional file 6: Supplementary Table 5

Genes (105): ABCA13 AIM2 ALMS1 AMN1 ANKS1B ANTXR1 ATE1 ATP9A B4GALNT3 BACH2 CAP2 CATSPERE CCDC146 CCDC88A CCL5 CELF2 CEP112 CEP192 CFLAR CIT CLRN3 COL12A1 CREB5 CTSC CUL3 CUTA CWC27 DCDC2 DENND1A DIAPH3 EHF EIF2AK3 ERC2 FAF1 GCNT1 GPHN GPR176 GRIK4 HCLS1 ICA1L IL23R KCNAB1 KIAA0930 KPNA6 LAMA3 LIPF MAK MANSC4 MAP3K20 MARCHF10 MCTP1 MDFIC MINDY3 MITF MKKS MORC1 MYH14 MYO18B NAMPT NMU NUAK1 NUGGC OSBP2 PARD6G PDZRN4 PEBP4 PHF20L1 PICALM PIP4K2A PIWIL2 PNMA8A PPP1CC PRKDC PYGO1 RABGGTB RAD23A RALGAPA2 RAPGEF1 RASGRP3 RBM20 RBM22 RBMS3 RIMS2 RPL27A RPS18 RPS2 RYR1 SCAND3 SEC11C SGMS1 STX18 TAMM41 TASOR TMEM266 TNC TRABD2B UTRN VOPP1 WDPCP WDR25 YWHAE ZDHHC2 ZFAND3 ZNF292 ZNF662
Column: 13148_2022_1399_MOESM5_ESM.xlsx-nv_vs_mem_overlap_gene-Gene_ID
Caption: Additional file 4: Table 3. Investigating the overlap of DMCs across three lineages identified 1**5**  Additional file 5: Supplementary Table 4

Genes (77): ADARB1 ADD3 ANKFY1 ARHGAP45 B3GNT2 BCL11B CD2 CD28 CDHR3 CERK CORO1B CTBP1 CYRIA DARS1 DGKD DNAJB6 DOT1L DTL EML4 ERC1 EXOSC7 FLT1 FNDC3B GHITM GIMAP1 GIMAP1-GIMAP5 GIMAP7 GPR183 GPR87 HERPUD1 HNRNPLL HOPX ICOS IFT140 IGSF11 JAML KIAA0319L KIAA1217 KLRC3 KLRD1 LAMA3 LAT LIPH LPCAT1 LY86 MAL MED12L MLLT10 MYO10 NCK2 NDFIP1 NTM PASK PCED1B PDIA6 PLAT PMEPA1 PRKACB PTPN12 PTPRCAP RESF1 RIN3 RNASET2 SGPL1 SLC15A4 SLC27A3 SLFN13 SPRY2 SPSB1 SUPT3H THEMIS TMEM204 TRPS1 UBAC2 USP48 ZEB2 ZNF555
Column: 13148_2022_1399_MOESM9_ESM.xlsx-TEMRA_vs_cm_em_overlap_gene-Gene_ID
Caption: (5 out of 12, Fig. 6b). When expanding the comparative DMC number to 1000, 13**9**  Additional file 9: Supplementary Table 8

Genes (7): CCR7 CD27 CD4 CD8A CX3CR1 NCAM1 SELL
Column: 13148_2022_1399_MOESM2_ESM.xlsx-Sheet1-Unnamed_1
Caption: for CD4, but using their EasySep kits for human CD8 naïve cells (Easysep kit #19**2**)  Additional file 2: Supplementary Table 1

Genes (490): ABCA12 ABCA13 ABCA7 ABCD2 ABHD8 ABTB3 ACACA ACVR1B ADGRV1 ADNP AFAP1L1 AIM2 AIP AKAP6 AKR1B15 ALMS1 AMN1 ANKRD27 ANKRD33B ANKRD45 ANKS1B ANTXR1 ANTXR2 AP1S3 AP3M2 APCS ARFGEF3 ARHGAP15 ARHGAP31 ARHGEF3 ARID1B ARNT2 ASAP1 ASTN2 ATE1 ATP1A1 ATP9A ATXN1 ATXN7L1 B4GALNT3 BACH2 BASP1 BCAS3 BCL2A1 BCL7A BEND4 BICDL1 BIRC2 BLTP3A BNC2 C2 C3orf38 C4BPB CACNA1D CACNA2D1 CAMKMT CAMTA1 CAP2 CAPZA1 CARD18 CATSPERE CBL CCBE1 CCDC146 CCDC88A CCL5 CCL8 CD44 CD80 CD96 CDYL2 CEACAM19 CELF2 CEP112 CEP192 CEP83 CFAP46 CFLAR CGNL1 CHN2 CHRNA7 CHSY3 CIB1 CIT CLEC16A CLIC6 CLRN3 CNTN4 COG6 COL12A1 COL17A1 COP1 COTL1 CPA4 CPS1 CREB5 CSNK1G1 CTIF CTNNA2 CTNNBL1 CTSB CTSC CUL3 CUTA CWC27 CXXC4 CYP46A1 CYRIB DAAM1 DAB1 DAOA DCDC2 DCHS2 DDAH1 DDI2 DENND1A DHX35 DIAPH3 DLC1 DNAH10 DNAJB6 DNTT DOCK1 DOCK10 DOCK3 DPY19L3 DSE DSG4 DST EEF1A1 EGFR EHF EHHADH EIF2A EIF2AK3 ELOVL2 EML2 ENTR1 EPS15 ERC2 EXOC2 EXT1 FAF1 FAM107B FAM114A1 FAM78B FBXO3 FBXO36 FCAMR FCRL2 FGF1 FOXP1 FPGT FPGT-TNNI3K FRMD4A FRMD6 FUT8 GALK2 GAS7 GC GCNT1 GGA3 GHR GMEB2 GNAQ GNG2 GPATCH2 GPCPD1 GPHN GPR176 GPR183 GRB10 GRB14 GRIK4 GRIN2A GTF2E1 HCLS1 HDAC11 HDAC4 HDAC9 HDGFL3 HEATR3 HECTD4 HERPUD1 HGSNAT HIP1 HORMAD1 HRH1 HSBP1L1 HSPA8 ICA1L IFTAP IL18R1 IL18RAP IL1R2 IL21 IL23R IL25 IL31RA ILRUN INSYN2A INTU ITGB6 KATNAL1 KBTBD8 KCNAB1 KCNJ15 KCTD1 KDM3B KIAA0319L KIAA0930 KIF13B KIF26B KLHL14 KPNA6 LAMA3 LAMB4 LATS1 LDB2 LDLRAD3 LDLRAD4 LIPC LIPF LIPH LNPEP LPAR1 LPP LRP1B LRRIQ3 LTBP1 LYN MAK MAML2 MANSC4 MAP3K20 MAP4K1 MAP4K4 MARCHF10 MCC MCEMP1 MCTP1 MDC1 MDFIC ME1 MED1 MET METTL8 MINDY3 MITF MKKS MLKL MLLT3 MMP20 MOB1A MORC1 MRAS MTHFD1L MYCBPAP MYH14 MYH8 MYLK MYO18B MYO1D MYO5C NAB1 NAMPT NCALD NCOA3 NDST3 NEB NFIA NME7 NMU NPAS3 NPAT NR3C1 NRXN3 NTN4 NUAK1 NUGGC ODAPH ODC1 OGDH OR2L13 OR2L3 OR2T4 OR4D6 OR51B5 OR51B6 OR7A17 OSBP2 OTULIN PANK2 PAPSS2 PARD6G PBOV1 PCCA PCSK5 PCYT1A PDGFD PDZRN4 PEAK1 PEBP4 PECR PFN1 PGM5 PHF20L1 PICALM PIEZO2 PIGT PIKFYVE PIP4K2A PITPNM2 PIWIL2 PLCB1 PLCB4 PLPPR4 PNMA8A POLI PPM1H PPP1CC PPP1R14C PPP1R1C PPP2R5A PPP3CA PRDM1 PRDM5 PRKDC PROM1 PSMB8 PSMD14 PTAFR PTK7 PTPN2 PTPN3 PTPRCAP PTPRJ PUS10 PYGO1 RAB3B RAB3C RAB3GAP2 RABGAP1L RABGGTB RAD23A RAG2 RALGAPA2 RAPGEF1 RASGRF2 RASGRP3 RBM20 RBM22 RBMS3 RCC1 REV3L RFX3 RGS12 RGS13 RIMS2 RNF170 RNF19B RNF217 RNH1 RORA RPA1 RPL13 RPL13A RPL23A RPL27A RPS18 RPS2 RPTOR RRAGC RRAGD RUNX3 RYR1 RYR3 SAXO1 SCAMP1 SCAND3 SCIMP SCN1A SCOC SDC2 SDK1 SEC11C SEPHS1 SETBP1 SGMS1 SGPP1 SH3RF2 SINHCAF SIPA1L2 SLC12A6 SLC12A8 SLC13A1 SLC14A2 SLC19A3 SLC2A9 SLC36A1 SLC51A SLC9A2 SLPI SND1 SNX24 SOX5 SP140 SPIRE2 ST7 STAMBPL1 STAT4 STK32B STX18 SUSD6 SYNE1 SYT12 TACC2 TAF1D TAFA2 TAGLN3 TAMM41 TANC1 TANC2 TANK TAOK3 TAP1 TASOR TBC1D5 TCF12 TCF4 TENM2 TEX9 TGFBR3 THSD7A TIGD2 TJP2 TLK2 TMC5 TMCC3 TMEM184B TMEM217 TMEM266 TNC TNF TNFAIP3 TNFAIP8 TNFRSF8 TNIP3 TNNI3K TPRG1 TRABD2B TRIM8 TRPC4AP TSNARE1 TTC3 TTLL11 TUBB TUT7 TVP23A UBAC2 UBE2Z UBR4 UGCG UPF1 UTRN VMP1 VNN2 VOPP1 VPS39 VRK3 VSNL1 WDFY1 WDPCP WDR25 WDR89 XIRP2 YWHAE ZBTB32 ZCCHC8 ZDHHC2 ZEB2 ZFAND3 ZFYVE28 ZHX2 ZMIZ1 ZNF277 ZNF292 ZNF423 ZNF662 ZYG11A
Column: 13148_2022_1399_MOESM4_ESM.xlsx-Bnv_vs_mem_gene-Gene_ID
Caption: DMCs ranked by |Δ Beta| with their respective genes were illustrated for B cell, CD**4**  Additional file 4: Supplementary Table 3

Genes (506): ABCA13 ABCC12 ABLIM1 ACAA2 ADAM19 ADAM22 ADHFE1 AHR AIM2 AIP AKAP6 AKAP7 ALDH7A1 ALKBH1 ALMS1 AMN1 AMZ1 ANK2 ANKRD11 ANKS1B ANTXR1 AP2A2 ARAP2 ARHGAP12 ARHGAP19 ARHGAP25 ARHGAP26 ARHGAP32 ARMC2 ASAP1 ASIC2 ASPH ATAD1 ATE1 ATG3 ATP9A ATXN1 B3GALNT2 B4GALNT3 BACH2 BCAR3 BCAT1 BCKDK BCL2 BRIP1 BTBD16 C12orf42 C9 CA6 CACNA1D CADM1 CAMK1G CAP2 CAPZA1 CASP8AP2 CATSPERE CCDC146 CCDC180 CCDC73 CCDC88A CCL5 CCR5 CD226 CD58 CD84 CDH24 CDHR3 CDKAL1 CELF2 CEP112 CEP192 CEP83 CFLAR CGAS CGNL1 CIT CLASP2 CLIC4 CLIC6 CLRN3 COL12A1 CPA5 CPLX2 CPNE4 CPQ CPVL CREB5 CRIM1 CSNK1E CSPG5 CST6 CTIF CTNNA1 CTNNBL1 CTSC CUL3 CUTA CWC27 CXXC4 DACT1 DCDC2 DENND1A DHTKD1 DIAPH3 DIS3 DNAJC15 DPP6 DPP8 DPY19L3 ECHDC1 EEF1A1 EHD1 EHF EIF2A EIF2AK3 EIF2D EIF4A2 EIF4G2 EML4 ENTR1 EOGT EPB41 ERC2 ETV7 EVC EVI5 EXOC4 FAF1 FBXO36 FBXW11 FOXP1 FRMD4B FSIP1 FSTL4 FYN G3BP2 GALK2 GALM GARIN1A GAS7 GCNT1 GHITM GLDC GLOD4 GNAL GNL3 GOLPH3 GPHN GPR176 GPR55 GPRIN3 GRAMD1B GRIK4 GRK3 GRK4 GSTO2 HCLS1 HDAC4 HDAC9 HDLBP HEATR5A HECTD4 HECW2 HELLS HERC1 HGSNAT HHLA2 HIBCH HIP1 HKDC1 HMCN1 HNRNPF HNRNPLL HOMER2 HPS5 HSD17B4 HSPBP1 HSPD1 HYOU1 ICA1L ICOS IGF2BP2 IL2 IL21 IL23R IL2RA IL5 ILDR1 ILRUN IQGAP2 IRF2 ITGA6 ITK IZUMO2 KCNAB1 KCNH1 KCNH8 KCNJ6 KCTD1 KDM2B KIAA0319L KIAA0930 KIF13B KIF1B KIF21A KIF3B KL KPNA6 KRTAP19-5 KRTAP4-1 KSR1 LAMA3 LDAH LDB2 LGTN LHFPL6 LIPF LMO2 LMO7 LNX1 LPAR1 LPGAT1 LRIG1 LRRC8D LRRTM2 LTN1 MAD1L1 MAEA MAGI2 MAK MAML3 MANSC4 MAP3K20 MARCHF10 MAST4 MATN4 MCPH1 MCTP1 MDFIC MEOX1 METTL3 MINDY3 MITF MKKS MLLT3 MOB1A MORC1 MRM3 MSRA MTPN MYH14 MYO10 MYO18B N4BP1 NAMPT NAV2 NCKAP1L NCOA2 NCOR1 NELFCD NFATC1 NFATC2 NIBAN1 NID1 NMU NPAT NPHP4 NRXN2 NSD3 NSMCE2 NSRP1 NTM NTN4 NTRK2 NUAK1 NUCB2 NUGGC NUP133 OGDH OR4D11 OSBP2 OSBPL6 OXR1 PALM2AKAP2 PARD6G PBRM1 PC PDIA6 PDZRN4 PEBP4 PEX14 PGAM1 PHACTR2 PHF20L1 PIBF1 PICALM PIK3R5 PIP4K2A PIP5K1B PITPNM2 PIWIL2 PKP4 PLAT PLD1 PLEKHA7 PLXNC1 PNMA8A POLE2 PPP1CC PPP1R14C PPP2R2A PPP2R5C PRDX3 PREX1 PRKAG2 PRKCA PRKDC PRPF39 PRTG PSMB9 PSMD14 PSMD9 PSTPIP1 PTPRC PTPRS PYGO1 PYROXD1 QTMAN RAB11FIP1 RAB3GAP2 RABGGTB RAD23A RAD50 RAF1 RALGAPA2 RAPGEF1 RASGRP1 RASGRP3 RASGRP4 RASSF8 RBL1 RBM20 RBM22 RBMS3 RBPMS RCHY1 RELB RGS12 RGS6 RHEB RHOU RIMS2 RIOK2 RNF38 RNGTT RORA RPL13 RPL13A RPL27A RPS18 RPS2 RPS8 RPSA RPTOR RTN1 RYR1 RYR2 SATB1 SCAND3 SCIN SDF4 SEC11C SEC24C SEC24D SEPSECS SETDB2 SF3B3 SFI1 SGCE SGIP1 SGMS1 SH3RF2 SHLD1 SHQ1 SLA SLC12A7 SLC16A10 SLC1A5 SLC22A23 SLC26A8 SLC2A13 SLC35A5 SLC35F3 SLC5A11 SLC7A7 SLIRP SLIT3 SMAD3 SMC5 SMC6 SNX24 SNX31 SP110 SPATA24 SRFBP1 SRSF1 SRSF7 STAG1 STAMBPL1 STARD13 STAU2 STK31 STK39 STRIT1 STX18 SUB1 SUGCT SULT1E1 SYNE1 SYT12 TAB2 TACC2 TAF1D TAMM41 TAP1 TASOR TBC1D14 TBC1D22B TBC1D4 TEC TERF2IP TESK2 TG THAP6 THBS1 THBS4 THEMIS THSD4 TIGIT TLL2 TMCC3 TMEM127 TMEM131 TMEM266 TMEM38B TNC TNF TNFAIP6 TNFAIP8 TNFRSF19 TNFRSF8 TNFSF14 TNKS2 TOPAZ1 TOX TPK1 TPTEP2-CSNK1E TRABD2B TRRAP TSBP1 TTC39C UBALD2 UBE2H UBE2Z UEVLD ULK4 USP34 USP38 USP48 USP53 USP54 UST UTRN VAV3 VGLL4 VMP1 VOPP1 WDPCP WDR17 WDR25 WEE1 WWOX WWTR1 XRCC5 XXYLT1 XYLT1 YBX1 YWHAE ZBTB20 ZBTB32 ZBTB44 ZC2HC1B ZC3H14 ZDHHC2 ZEB1 ZEB2 ZFAND3 ZMAT3 ZMYND11 ZNF292 ZNF438 ZNF638 ZNF662 ZNF691 ZNRF3 ZPBP2
Column: 13148_2022_1399_MOESM4_ESM.xlsx-CD4nv_vs_cm_gene-Gene_ID
Caption: DMCs ranked by |Δ Beta| with their respective genes were illustrated for B cell, CD**4**  Additional file 4: Supplementary Table 3

Genes (518): ABCA13 ABI3BP ABLIM1 ACAA2 ACOXL ADAM19 ADAMTS6 ADHFE1 AFAP1L1 AGBL4 AIG1 AIM2 AKAP13 AKAP6 AKAP7 AKNA AKT3 ALDH7A1 ALMS1 ALPK2 AMN1 ANK2 ANKRD10 ANKRD44 ANKRD46 ANKS1B ANTXR1 AP2A2 ARAP2 AREL1 ARHGAP15 ARHGAP25 ARHGAP32 ARID5B ARL3 ASPH ATAD1 ATE1 ATF2 ATF3 ATM ATP1B3 ATP8B4 ATP9A ATXN1 AUTS2 AVEN B3GALT1 B4GALNT3 BAALC BACH2 BCAR3 BCKDK BCL11A BEND5 BICDL1 BTAF1 BTBD16 C2 C21orf91 C4BPB C9 CACHD1 CACNA1D CACNA2D1 CADM1 CAMK4 CAP2 CAPN2 CAPZA1 CATSPERE CBFA2T2 CCDC146 CCDC180 CCDC70 CCDC73 CCDC88A CCL5 CCR2 CCR5 CD109 CD226 CD274 CD55 CD58 CD70 CDHR3 CDK13 CDKAL1 CDYL2 CELF2 CEP112 CEP192 CEP83 CFAP210 CFLAR CGAS CGNL1 CHRNA7 CHST11 CIT CLDN10 CLIC4 CLRN3 CNTNAP2 COL12A1 CPNE6 CPPED1 CPVL CR1 CREB5 CREBBP CRIM1 CSPG5 CTSC CUL3 CUTA CWC27 CXCR6 CYB5R4 D2HGDH DAB1 DACT1 DCAF8 DCDC2 DENND1A DENND4A DIAPH3 DIS3 DMP1 DNAH10 DNAJC15 DOCK1 DPP4 DPP6 DPP8 DRC8 DST ECHDC1 EFNA5 EHF EHHADH EIF2AK3 EIF3J EIF4A2 EIF4G1 ELL ENPP3 ENTHD1 EOGT ERC2 EVC EXOC4 EXT1 FAF1 FBXL13 FBXO25 FBXO3 FGF1 FOXP1 FPGT-TNNI3K FRMD4B FUBP1 FYCO1 FYN GCNT1 GHR GLDC GLOD4 GNAL GNG2 GPATCH2 GPHN GPR176 GPR87 GPRIN3 GRHL1 GRHL3 GRIK4 GRIN3A GRM1 GSTO2 GTF2E2 HCLS1 HDAC4 HDAC9 HDLBP HEATR3 HEATR5A HECW2 HERC1 HGSNAT HHAT HIBCH HKDC1 HMCN1 HNRNPF HNRNPLL HPS5 HRH1 HSBP1L1 HSD11B1 HSF2BP HSPD1 ICA1L IFNG IFTAP IGF2BP2 IL18R1 IL18RAP IL1R2 IL2 IL21 IL23R IL2RA IL5 ILDR1 INSYN2A INTU IRF2 ITGA2 JAZF1 KANSL2 KCNAB1 KCNH1 KCNH8 KIAA0930 KIF13B KIF21A KIRREL3 KL KMO KPNA6 KRTAP21-3 KRTAP4-1 LAMA3 LAMA4 LDLRAD3 LDLRAD4 LDLRAP1 LGTN LIMA1 LIMS1 LIPF LMO2 LMO7 LPAR1 LPGAT1 LRRC8D LSG1 MAD1L1 MAK MANSC4 MAP1B MAP3K20 MARCHF10 MAST4 MATN2 MCC MCPH1 MCTP1 MDFIC MED12L MEF2C MEIOB MEOX1 METTL8 MINDY3 MITF MKKS MMP20 MORC1 MOXD1 MREG MRM3 MSH3 MTPN MTRR MYH10 MYH14 MYO18B MYO1D N4BP1 NAMPT NCK2 NCOA6 NELFCD NFATC2 NFIB NFYC NIBAN1 NID1 NKTR NME7 NMU NPHP1 NRXN2 NSMCE2 NSRP1 NUAK1 NUGGC NUP133 NUP93 OR2L13 OR2L3 OR4D6 OSBP2 OSBPL6 OSBPL9 PALM2AKAP2 PARD6G PBRM1 PC PDE4B PDIA6 PDZRN4 PEBP4 PECR PGAM1 PHACTR2 PHF20L1 PIBF1 PICALM PIGV PIK3R5 PIP4K2A PIP5K1B PIWIL2 PKIG PKP4 PLEKHA7 PLXNC1 PMS1 PNMA8A POLE2 POMT2 PPP1CC PPP1R14C PPP2R2A PPP3CA PRKAR1B PRKDC PROM1 PRPF39 PRR5L PTPRC PTPRS PUS10 PYGO1 PYROXD1 QTMAN RAB27A RABGAP1L RABGGTB RAD23A RAG2 RALB RALGAPA2 RAPGEF1 RASGRP1 RASGRP3 RASGRP4 RBM17 RBM20 RBM22 RBMS3 RBPMS RCBTB1 RCHY1 RELB RGS13 RGS17 RGS6 RHEB RIMS2 RIN3 RIOK3 RMDN3 RNF170 RNF38 RORA RPL27A RPS18 RPS2 RPS6KA2 RPTOR RTN1 RYR1 RYR2 SAMD4A SAMSN1 SCAF4 SCAND3 SCIN SCN1A SEC11C SEC24D SELENOI SEPSECS SETBP1 SETDB2 SGIP1 SGMS1 SH3RF2 SHQ1 SIK3 SLC16A10 SLC19A1 SLC22A23 SLC26A8 SLC2A13 SLC7A7 SLC9A2 SLIT3 SMAD3 SMC6 SMO SNX27 SNX31 SORBS1 SP110 SPATA24 SPCS3 SPINT2 SPOPL SPRED2 SRFBP1 SRSF1 SRSF7 SSBP2 STAT4 STAU2 STK3 STK39 STRIT1 STX18 SUGCT SULT1E1 SYNE1 SYT1 TAFA2 TAMM41 TAP1 TAS2R38 TASOR TBC1D22B TCF12 TCF4 TENM2 TERF2IP TG THAP6 THBS1 THEMIS THSD4 TIAM2 TMCC3 TMEM127 TMEM131 TMEM161B TMEM266 TMEM38B TNC TNFAIP6 TNFAIP8 TNFRSF8 TNFSF14 TNKS2 TNNI3K TOPAZ1 TOX TPM4 TPMT TRABD2B TRIO TSBP1 TTC3 TTC39C TTLL2 UBALD2 ULK4 USP34 UST UTRN VGLL4 VIM VIPR2 VIRMA VMP1 VOPP1 VPS45 WDPCP WDR17 WDR25 WDR89 WEE1 WWOX XIRP2 XRCC5 YBX3 YWHAE ZBTB20 ZBTB44 ZC2HC1B ZC3H14 ZCCHC24 ZDHHC2 ZEB1 ZEB2 ZFAND3 ZFP36 ZGPAT ZNF292 ZNF423 ZNF438 ZNF638 ZNF662 ZPBP2
Column: 13148_2022_1399_MOESM4_ESM.xlsx-CD8nv_vs_cm_gene-Gene_ID
Caption: DMCs ranked by |Δ Beta| with their respective genes were illustrated for B cell, CD**4**  Additional file 4: Supplementary Table 3

Genes (499): AADACL2 AAK1 ABCB1 ABCC12 ACTN4 ADAM22 ADAM7 ADAMTS12 ADARB1 ADD3 AFAP1L2 AFF1 AFF3 AK5 AKAP11 AKAP6 AKT3 AKTIP ALPK3 ANKFY1 ANKRD11 ANKRD55 ANKS1B ANO4 ANXA2 AP3M2 APP ARAP3 ARHGAP25 ARHGAP26 ARHGAP45 ARHGEF28 ARPP21 ARRB1 ASAP1 ASIC2 ASPG ASXL1 ATP2C2 ATP8B4 ATP9A ATXN1 ATXN7L1 B3GNT2 B4GALNT3 BACE1 BARX2 BATF BAZ2B BCL11B BCL2 BICD1 BICDL1 BNC2 BOLA3 BRIX1 BTNL2 C12orf56 C4BPB C8A CACNA1D CAMK1D CARMIL1 CCDC102A CCND3 CD2 CD27 CD28 CD44 CD8B CDC42BPB CDHR3 CDKN1C CEP290 CERK CERS3 CFAP73 CFTR CHD3 CHD7 CHD9 CHODL CIP2A CLDND1 CLIC6 CLNK CMIP CMYA5 CNR2 COL25A1 COLEC10 CORO1B COTL1 CPEB4 CPNE4 CPT1A CPVL CRACD CRISPLD2 CSMD3 CSNK1G1 CTBP1 CTBP2 CXCR5 CYLD CYP27C1 CYRIA CYYR1 DAB1 DAB2 DACT1 DAP3 DARS1 DCAF17 DDR2 DDX39A DENND5B DEPDC5 DGKD DHX32 DIP2A DIP2B DLGAP4 DNAJB6 DNMT1 DOCK5 DOT1L DSCAM DSG4 DTHD1 DTL DYNLL1 ELMOD3 EML4 EMP1 ENO1 ERC1 ERC2 ERG28 ERICH1 EXOSC7 EXOSC9 EZR F11R FABP5 FAM216A FANK1 FAP FAS FBP1 FBXL14 FHIT FLI1 FLT1 FNDC3B FOXK1 FOXP1 FOXP4 FPGT FPGT-TNNI3K FYB1 GABRB3 GABRP GALM GATAD2A GC GCN1 GGA3 GHITM GHR GIMAP1 GIMAP1-GIMAP5 GIMAP7 GLB1 GMEB2 GNAQ GOLIM4 GPN3 GPR183 GPR87 GPSM1 GRID1 GRIK1 GRK4 GRM3 GRM7 GZMK H1-4 HDGFL3 HECW2 HELZ HERPUD1 HEXD HGF HIVEP2 HIVEP3 HLA-E HNRNPLL HOPX HPSE HSPA1B HTR6 ICOS IFT140 IGF1R IGF2R IGFL4 IGSF11 IGSF3 IKZF1 IKZF2 IL17A IL24 INPP4A INPP4B IPCEF1 IQCE IRAK4 ITGA6 JADE2 JAML KBTBD6 KCNA3 KCNJ9 KCNQ1 KCTD21 KDM6B KHDRBS2 KIAA0319L KIAA1217 KIR2DL4 KIRREL3 KITLG KLF12 KLHL14 KLHL25 KLRC3 KLRD1 KRTAP19-5 KRTAP23-1 KSR2 L3MBTL4 LAMA3 LAMA4 LAT LCORL LDLRAD4 LHFPL6 LIMK1 LIPC LIPH LNPEP LPCAT1 LPP LRIT1 LRP1B LRRC27 LRRFIP1 LRRIQ3 LY86 LY9 LYN MACROD2 MAF MAGI2 MAL MALRD1 MAML3 MARCHF3 MARCHF8 MARF1 MAZ MBTPS1 MCM3 MDFIC MED12L MEF2C MEIOB MEOX1 METTL8 MLLT10 MORF4L1 MOV10L1 MROH7 MRPL15 MSRA MTUS1 MTUS2 MUC19 MYBPC1 MYH10 MYL12A MYO10 MYO3B MYO9B MYOM2 NAIF1 NAV2 NAV3 NBEA NCALD NCK2 NDFIP1 NEK7 NFKB1 NGF NIN NKAIN2 NLRP2 NME7 NMNAT3 NOL4 NREP NRG1 NSMCE1 NTM NTNG1 NUP107 OAZ1 OGDH OGFOD3 OR13C9 OR2L13 OR2L8 OR4D11 OR51E2 OR9K2 OSBPL6 PA2G4 PACC1 PAQR8 PARP1 PASK PAWR PCCA PCDH15 PCED1B PDE3A PDIA6 PFKP PHACTR2 PLAGL1 PLAT PLCB1 PLCE1 PLCXD2 PLEKHA2 PLK3 PLXNC1 PMEPA1 PNMA8A PON2 PPFIBP1 PPP1R3A PPP2R5A PRKACB PRKCB PRLR PSMB9 PTK2B PTPDC1 PTPN12 PTPRCAP PTPRD PUM1 PUS7L PWWP2B RAB11FIP1 RAB4A RABGAP1 RAD1 RANBP17 RAP1GAP RARB RASAL2 RASGRP1 RBMS3 RCCD1 RD3 RERE RESF1 RETSAT RHOBTB1 RHOH RILPL2 RIN3 RNASET2 RNF138 RNF150 RNF168 RPL13A RPS3A RPS6KA1 RPSA RPTOR SAMD4A SCML4 SCN2B SCRN1 SEMA6D SERTAD2 SF3B3 SGMS1 SGPL1 SGPP2 SIT1 SLA SLC15A4 SLC23A2 SLC24A3 SLC25A21 SLC27A3 SLC38A11 SLC4A4 SLC52A3 SLC9A9 SLFN13 SLK SMAD4 SORL1 SPRED1 SPRY2 SPSB1 SRM SRP68 SRSF7 ST8SIA1 STAG3 STAMBP STARD13 STIMATE STIMATE-MUSTN1 STX2 SUGCT SUPT3H SYNPO2 SYT12 TAGLN3 TBXAS1 TCERG1 TDRD5 TG TGFBR3 THBS4 THEMIS TIAM2 TIGIT TLL2 TLN2 TLR2 TMEM204 TMEM52B TMEM9 TMT1A TNC TNFAIP8 TNFRSF17 TNS3 TPK1 TPSD1 TRAF2 TRAPPC4 TRAT1 TRIO TRPC4 TRPM1 TRPS1 TRRAP TTI1 TULP4 TXNDC11 UBAC2 USP35 USP48 UTS2B VAMP1 VAV3 WDFY4 WDR72 WLS WSB2 WWOX XKR6 XPO4 YY1AP1 ZBTB20 ZC3H12D ZC3H3 ZCCHC14 ZDHHC7 ZEB2 ZMIZ1 ZNF394 ZNF516 ZNF536 ZNF555 ZNF704 ZNF804A ZSCAN25
Column: 13148_2022_1399_MOESM8_ESM.xlsx-CD8TEMRA_vs_EM_gene-Gene_ID
Caption: CD**8**  Additional file 8: Supplementary Table 7

Genes (500): ABHD2 ABI1 ABLIM2 ABRACL ABTB3 ADARB1 ADD3 ADGRG1 ADIPOR2 ADK AGO2 AGPAT3 AGPAT4 ALDH1L2 ALPK3 ANGPTL6 ANKFY1 ANKH ANKRD12 AOAH APBA2 APOL3 ARHGAP15 ARHGAP45 ARHGDIB ARHGEF28 ARID1B ARID5B ARMC2 ASAP1 ASCC1 ATP8A1 ATP8B1 B3GNT2 B4GALT5 BACH2 BCL11B BCL6B BCL9L BIRC2 BLM BORCS5 C19orf38 C1orf21 C2orf76 CAB39 CAMK4 CARD11 CARMIL1 CCDC18 CCDC88C CCNI CCR2 CD2 CD226 CD28 CD300LB CD44 CDC14A CDH24 CDHR3 CDK5R1 CDKN1B CEMIP CENPP CEP20 CERK CFAP36 CHD7 CHI3L2 CHMP7 CIB3 CIITA CMKLR1 CMTM8 CNGB1 CORO1B CORO2A CPNE8 CREBBP CRY1 CSGALNACT2 CTBP1 CTC1 CTDSPL2 CUL1 CX3CR1 CXCR6 CXXC5 CYP46A1 CYRIA CYRIB CYTH1 DARS1 DDHD1 DENND1B DESI2 DGKA DGKD DIP2C DIPK2A DLST DNAH10 DNAJB6 DNMT3A DOCK10 DOCK9 DOP1B DOT1L DPP8 DRC9 DTL DUS2 DUSP16 EDARADD EEIG1 EFNA5 EGFLAM EHD1 ELK3 ELL ELMO1 EMB EML4 ENC1 EOGT EOMES EPB41L2 EPHX2 EPS15 ERC1 ERMP1 ETS1 EVL EXOSC7 F12 F2R FAM167A FAM53B FAM81A FARS2 FBXO22 FCRL3 FCRL6 FGFBP2 FGGY FGR FKBP5 FLT1 FLT3 FNDC3B FNIP2 FOXN3 FOXO3 FOXP1 FRMD4B FSBP FURIN FYCO1 G3BP2 GAL GALK2 GALNT7 GARNL3 GAS7 GATA3 GCNT1 GFOD1 GHITM GIMAP1 GIMAP1-GIMAP5 GIMAP7 GLB1 GLB1L2 GLT8D1 GNPDA1 GNPTAB GPR183 GPR19 GPR87 GRAP2 GRK5 GSAP GZMK HDLBP HECW2 HEG1 HERPUD1 HFE HIF1A HIP1 HIPK1 HIPK2 HIVEP1 HIVEP3 HK2 HLA-DPA1 HNRNPL HNRNPLL HNRNPUL1 HOPX HPCAL1 HTT ICOS IFT140 IGSF11 IKZF1 IKZF3 IL15 IL18RAP IL7R INPP5A INTS3 IQGAP2 IQSEC1 ISY1-RAB43 ITCH ITGAE ITPR1 JAK1 JAML JAZF1 KCNA2 KCNN3 KCTD10 KDM2B KIAA0040 KIAA0319L KIAA1217 KLRC3 KLRD1 KLRG1 KRT71 LAMA3 LAMC1 LAT LDHC LDLRAD4 LEF1 LGR6 LILRB1 LIMS1 LIPH LMLN LPCAT1 LRFN3 LRIG1 LRRCC1 LSR LTB LY86 LYL1 LYST MACF1 MAD1L1 MAEA MAL MAN1A1 MAP2K5 MAP4K5 MBOAT1 MBP MCOLN2 ME1 ME3 MEAF6 MED12L MED15 MEF2D METRNL METTL9 MEX3C MGAT4A MGMT MIA2 MINDY3 MIPEP MKLN1 MLC1 MLLT10 MORC3 MRPS27 MSI2 MTSS1 MTURN MYO10 MYO3B NAPB NBN NCALD NCK2 NDFIP1 NEDD1 NIN NOL4L NOSIP NRDC NRXN2 NSL1 NSMCE2 NTM NUBP1 NUP133 OBI1 OPTN OXNAD1 PAG1 PANK4 PAQR5 PASK PATL2 PBX4 PCED1B PCSK5 PDE4A PDE8A PDGFD PDIA6 PDLIM5 PHB1 PHRF1 PIBF1 PICALM PIK3AP1 PIK3IP1 PIP4K2A PITPNC1 PKIG PLAT PLCG2 PLCL1 PLEK PLEKHA2 PLEKHG1 PLEKHO2 PMEPA1 POLG PPM1L PPP2R5A PPP6C PRF1 PRKACB PRKAR1B PRKCQ PSMD1 PTCD2 PTDSS2 PTEN PTGFRN PTH1R PTPN12 PTPN18 PTPRA PTPRCAP PXN QTGAL QTMAN RAB43 RABGGTB RAD51B RAD54B RAI1 RALGAPA2 RALGDS RAPGEF6 RARG RBM26 RBM5 RBPJ RCAN2 RCBTB1 REPS1 RESF1 RETREG1 RFFL RFTN1 RHEB RIC1 RIN3 RMI1 RNASET2 RNF138 RNF144A RNF157 RORA RORC RPA1 RPTOR RRBP1 RTP5 RUNX1 SAE1 SATB1 SCIMP SCLT1 SEPTIN9 SERINC3 SERINC5 SESN1 SGMS1 SGPL1 SKI SLAMF1 SLC12A8 SLC15A4 SLC24A4 SLC25A26 SLC25A46 SLC27A3 SLC2A1 SLC6A16 SLC7A6 SLC8B1 SLC9C2 SLFN13 SLFN5 SLITRK3 SNRK SNTB1 SNX18 SORL1 SPOCD1 SPOCK2 SPRY2 SPSB1 STAP1 STAT3 STAT4 STIMATE STK17B STK24 STX11 STX18 SUN1 SUPT3H SYNE1 SYNE2 TBC1D31 TBC1D5 TBKBP1 TBX21 TCF7 TCF7L2 TEAD2 TESPA1 TFAM TGFBI THEM4 THEMIS TIMD4 TK2 TMEM123 TMEM204 TMEM243 TMEM63A TNFRSF8 TNFSF8 TNIP3 TNRC6B TOX TPST2 TRAF3IP3 TRIB2 TRIM69 TRMO TRNT1 TRPS1 TSPAN14 TSPAN2 TSPAN3 TTC38 TTC39C TTC9 TXK TYROBP UBAC2 UBASH3A UPP1 USP20 USP24 USP48 VAV3 VPS13D VPS45 VSIR WDR53 WDR82 XYLT1 YPEL2 ZEB2 ZFAND2A ZFP28 ZFYVE28 ZHX2 ZNF148 ZNF471 ZNF555 ZNF594 ZNF644 ZNF827
Column: 13148_2022_1399_MOESM8_ESM.xlsx-CD8TEMRA_vs_CM_gene-Gene_ID
Caption: CD**8**  Additional file 8: Supplementary Table 7

Paper: PMC9753273
